Gene lists read by software from the paper's tables and supplementary files (Rummagene). Names were converted to human gene symbols, whatever the organism studied; row order is not kept.

Genes (5): CD19, CD27, CD4, CD8A, FAS
Column: fimmu-12-813957.nxml--Phenotype

Paper: PMC8846289
